Source: Rummagene, which extracts columns of genes from supplementary tables. Genes are given as human symbols even where the study used another organism, and not in the table's order.

Genes (130): MYH14, SVIL, GAPDH, RPL38, RBM34, PRMT5, RBBP6, NIFK, RBM28, PUM3, LYAR, DDX31, SMARCA5, MRTO4, HNRNPK, USP10, SNRPB, TAF15, CLTC, ZFP41, DAZAP1, RPL34, SAFB, GTF3C1, DDX10, ZNF326, SLC25A3, AQR, PPP1CA, FMR1, TJP2, NOM1, FXR1, CDK12, RPS16, TSR1, PPIG, CPSF1, SRSF9, RPL7L1, FXR2, GNL2, SCAF1, SRSF2, RPL36, MAP4K4, RPS10, DDX27, SFPQ, PRPF40A, NEMF, RPL22, PES1, THOC2, RPL19, RPS13, G3BP2, HNRNPF, PRPF3, RSRC2, SF3B2, SREK1, H1-3, DHX37, RPS12, U2AF1, DSP, EXOSC10, NACA, GTPBP4, IARS1, EIF2S3, RPL21, RPS26, LIMA1, TRA2A, RPS27A, PRPF31, SRPK2, NOLC1, RPL37A, SCAF4, SRSF10, RFC1, ZCCHC3, IRS4, PBRM1, RPS9, PELP1, NOL9, SNRPD1, MACROH2A1, PWP2, RPL36A, LARP7, RBMX, CPSF6, TNRC6A, JUN, SLC25A5, AP2A1, NKRF, PRPF38A, UTP15, KRI1, NOC3L, SNRPD2, ATXN2L, XRN1, WDR12, PCBP1, GEMIN4, GAR1, RPL13A, NONO, PRKDC, ZFC3H1, KRT9, PHF6, ADAR, EIF4A3, EXOSC7, USP39, RPL35, RBM15, SSB, RRP9, YBX1, COP1, RNPS1
Column: 41388_2022_2518_MOESM1_ESM.docx-1-Gene_Name
Caption: cells stimulated with TGF-β (5 ng/ml for 12 h) (Fig. 1A and Supplementary Table **S1**)  Supplementary material

Paper: PMC9816058
